Paper: PMC9889490
Gene lists read by software from the paper's tables and supplementary files (Rummagene). Names were converted to human gene symbols, whatever the organism studied; row order is not kept.

Column: 10803_2021_5417_MOESM2_ESM.csv--AmbryGenetics
Caption: Supplementary file2 (CSV 82 KB)
Genes (72): ACSL4 ADNP AFF2 ANK2 ARHGEF7 ASH1L BRWD3 CAMK2A CAMK2B CC2D1A CELF4 CHAMP1 CHD2 CHD3 CHD8 CIC CREBBP CTNNB1 CTNND2 DLL1 DYRK1A EHMT1 EIF3F ELP2 FMR1 FOXP1 FOXP2 FRMPD4 GABRB3 GRIA2 GRIA3 GRIN2B HECW2 KDM5C KMT2C KMT5B MAGEL2 MAOA MECP2 MED12 MED13 MEF2C NLGN3 NLGN4X OPHN1 PHIP POGZ PTCHD1 PTEN RAB39B RNASE12 RORB SETBP1 SETD2 SETD5 SHANK2 SHANK3 SYN1 TANC2 TBR1 TCF20 TCF7L2 TRIP12 TSC1 TSC2 UBE2A UPF3B WDFY3 YY1 ZDHHC9 ZMIZ1 ZNF292

Column: 10803_2021_5417_MOESM2_ESM.csv--AsperNeurogenetics
Caption: Supplementary file2 (CSV 82 KB)
Genes (75): ADNP ADSL ANKRD11 ARX AVPR1A BCL11A BRAF CACNA1C CC2D1A CDKL5 CERT1 CHD2 CHD7 CNOT3 CNTN6 CNTNAP2 CREBBP CSNK2A1 DHCR7 EHMT1 EN2 FBXO11 FOXG1 FOXP1 FOXP2 GABRB3 HDAC8 HOXA1 HPRT1 KMT5B MAGEL2 MBOAT7 MECP2 MED12 MID1 NHS NIPBL NLGN3 NLGN4X NRXN1 NSD1 NTNG1 OXTR PCDH19 PDE8B POGZ PQBP1 PTCHD1 PTEN PTPN11 RAD21 RAI1 RELN RPL10 SCN1A SCN2A SETD2 SHANK2 SHANK3 SLC6A4 SLC6A8 SLC9A9 SMC1A SMC3 TBL1XR1 TBR1 TCF20 TCF4 TRIP12 TSC1 TSC2 UBE3A VPS13B WASF1 ZEB2

Column: 10803_2021_5417_MOESM2_ESM.csv--Blueprintgenetics
Caption: Supplementary file2 (CSV 82 KB)
Genes (49): ADNP BCL11A CACNA1C CC2D1A CERT1 CNOT3 CNTN6 CSNK2A1 CTNND2 DHCR7 EHMT1 EN2 FBXO11 FOXP1 GAMT KMT2E KMT5B MBOAT7 MECP2 MT-ATP6 MT-ATP8 MT-CO1 MT-CO2 MT-CO3 MT-CYB MT-ND1 MT-ND2 MT-ND3 MT-ND4 MT-ND4L MT-ND5 MT-ND6 NBEA NFIB NLGN3 NSD1 POGZ PTCHD1 PTEN RPL10 SHANK3 TBR1 TCF20 TRIP12 TSC1 TSC2 VAMP2 WASF1 ZSWIM6

Column: 10803_2021_5417_MOESM2_ESM.csv--CenterForHumanGeneticslnc
Caption: Supplementary file2 (CSV 82 KB)
Genes (53): ANKRD11 ASTN2 CACNA1H CADM1 CNTN4 CNTNAP2 CNTNAP5 CXCR3 DIAPH3 DLGAP2 DPP10 DPP6 FABP5 FABP7 FBXO40 FOXP1 FRMPD4 GLRA2 GRIN2A GRIN2B GRPR HNRNPH2 KCNMA1 MBD1 MBD3 MBD4 MDGA2 MECP2 MEF2C NLGN1 NLGN3 NLGN4X NOS1AP NRXN1 NRXN2 PCDH10 PCDH19 PCDH9 PDZD4 PPP1R3F PTCHD1 PTEN RAB39B RIMS3 RPL10 SH3KBP1 SHANK2 SHANK3 SLC9A9 SYN1 SYNGAP1 TSPAN7 WNK3

Column: 10803_2021_5417_MOESM2_ESM.csv--Centogene
Caption: Supplementary file2 (CSV 82 KB)
Genes (50): ADNP ADSL ALDH5A1 AMT ANKRD11 ARID1B BRAF CACNA1C CDKL5 CHD2 CHD7 CNTNAP2 CREBBP DHCR7 EHMT1 FOXG1 FOXP1 GRIP1 HDAC8 HOXA1 HPRT1 MAGEL2 MECP2 MED12 MID1 NHS NIPBL NRXN1 NSD1 PCDH19 POGZ PQBP1 PTEN PTPN11 RAD21 RAI1 SCN1A SCN2A SETD2 SLC6A1 SLC6A8 SMC1A SMC3 TBL1XR1 TCF4 TSC1 TSC2 UBE3A VPS13B ZEB2

Column: 10803_2021_5417_MOESM2_ESM.csv--CentogeneID
Caption: Supplementary file2 (CSV 82 KB)
Genes (598): ABAT ABCD1 ACE ACSL4 ACTB ACTG1 ACTN4 ADA ADAR ADCY5 ADGRG1 ADK ADNP ADSL AFF2 AHI1 AIMP1 AKAP9 AKT3 ALDH18A1 ALDH5A1 ALDH7A1 ALG11 ALG13 ALX4 AMPD1 AMPD2 AMT ANK2 ANK3 ANKRD11 AP1S1 AP1S2 AP3B1 AP4B1 AP4M1 ARFGEF2 ARHGEF10 ARHGEF6 ARHGEF9 ARID1A ARID1B ARL13B ARX ASAH1 ASCL1 ASPM ASXL1 ASXL3 ATP13A2 ATP1A3 ATP6AP2 ATP6V0A2 ATP7A ATP8A2 ATR ATRX AUTS2 B3GALNT2 B4GAT1 B9D1 B9D2 BBS4 BCAP31 BCKDK BCOR BCS1L BDNF BLOC1S3 BLOC1S6 BRAF BRCA2 BRWD3 C12orf57 C19orf12 CA2 CA8 CACNA1A CACNA1C CACNA1D CACNA1F CACNA1H CACNB2 CAMTA1 CARD11 CASK CBS CC2D1A CC2D2A CCDC40 CCDC88C CDH15 CDK5RAP2 CDKL5 CDON CENPF CEP135 CEP152 CEP290 CEP41 CEP63 CHD2 CHD7 CHD8 CHMP1A CHRM3 CIB2 CLCN4 CLIC2 CLN8 CNGB3 CNTNAP2 COASY COL4A1 CPAP CPLANE1 CPT2 CRADD CRBN CREBBP CRIPT CRPPA CSPP1 CTC1 CTNNA3 CTNNB1 CUL3 CUL4B CUL7 CYB5R3 CYP11B1 CYP27A1 DARS2 DCAF17 DCX DDC DDX3X DHCR7 DKC1 DLG3 DNM1 DOCK8 DPYD DRD3 DST DTNBP1 DYM DYNC1H1 DYRK1A EDN3 EDNRB EEF1A2 EFTUD2 EHMT1 EIF2B1 EIF2B2 EIF2B3 EIF2B4 EIF2B5 EIF4E ELOVL4 EMX2 EP300 EPB41L1 ESRRB ETFB EXOSC3 FANCB FBN1 FGA FGD1 FGFR2 FGFR3 FH FKRP FKTN FLNA FLVCR1 FMR1 FOLR1 FOXC1 FOXG1 FOXL2 FOXP1 FOXP2 FTL FTO FTSJ1 G6PD GABRB3 GAD1 GAMT GATM GCK GDI1 GDNF GFAP GIGYF2 GJC2 GK GLI2 GLRB GMPPA GMPPB GNAO1 GNAS GPC3 GPHN GPT2 GPX1 GRIA3 GRID2 GRIK2 GRIN1 GRIN2A GRIN2B GRIP1 HBB HCCS HCFC1 HCN1 HDAC4 HDAC8 HEPACAM HERC2 HNRNPU HOXA1 HPRT1 HPS1 HPS4 HPS5 HPS6 HRAS HSD17B10 HSPD1 HUWE1 HYCC1 HYDIN IDS IER3IP1 IFIH1 IGBP1 IGF1 IGF1R IL1RAPL1 INPP5E INVS IQSEC2 IRX5 ITGA7 ITGB3 ITPR1 JAG1 KANK1 KAT6A KAT6B KATNB1 KCNB1 KCNC1 KCNC3 KCND3 KCNJ10 KCNK9 KCNMA1 KCNQ2 KCNQ3 KDM5C KDM6A KIF11 KIF1A KIF5C KIF7 KIRREL3 KMT2A KMT2C KMT2D KNL1 KRAS L1CAM LAMA1 LAMA2 LAMB1 LAMC3 LAMP2 LARGE1 LEP LINS1 LMX1B LRBA LRP2 LZTR1 MAGEL2 MAGT1 MAN1B1 MAOA MBD5 MBTPS2 MCCC2 MCM4 MCPH1 MECP2 MED12 MED13L MED17 MED23 MEF2C MEGF10 MEIS2 MET MFRP MFSD2A MGAT2 MIB1 MID1 MITF MKKS MKS1 MLC1 MPDZ MSMO1 MTHFR MTM1 MTOR MTR MTRFR MYCN MYO5A NAA10 NAGA NALCN NDE1 NDP NDST1 NDUFA1 NECTIN1 NEXMIF NF1 NFIX NHEJ1 NHS NIPA1 NIPBL NLGN3 NLGN4X NOTCH2 NPHP1 NPHP3 NR2F1 NR3C2 NRXN1 NSD1 NSDHL NSUN2 NTRK1 OCLN OCRL OFD1 OPHN1 ORC1 OTC PAFAH1B1 PAH PAK3 PANK2 PAX3 PAX6 PCDH15 PCDH19 PCNT PDE6D PDHA1 PEX1 PEX10 PEX11B PEX12 PEX13 PEX14 PEX16 PEX19 PEX2 PEX26 PEX3 PEX5 PEX6 PEX7 PGAP1 PGK1 PHC1 PHF6 PHF8 PIGA PIGL PIGN PIGO PIGV PIK3R2 PITX2 PLA2G6 PLCB1 PLK4 PLN PLP1 PNKP POGZ POLR3A POLR3B POMGNT1 POMGNT2 POMK POMT1 POMT2 PORCN POT1 PPOX PPT1 PQBP1 PRICKLE1 PRKN PRODH PRPS1 PRSS12 PTCH1 PTEN PTPN11 PTPRC PTS PURA PYCR1 PYCR2 QARS1 RAB18 RAB39B RAB3GAP1 RAB3GAP2 RAD21 RAI1 RARS2 RBBP8 RBFOX1 RBM10 RELN RET RIMS1 RNASEH2A RNASEH2B RNASEH2C ROGDI ROR2 RPGRIP1L RPL10 RPS6KA3 RXYLT1 SALL1 SAMHD1 SASS6 SATB2 SBF1 SCN1A SCN2A SCN4A SCN8A SCN9A SCO2 SDCCAG8 SDHA SEPSECS SETBP1 SETD2 SGCA SHANK2 SHH SHROOM4 SIL1 SIX3 SLC12A5 SLC16A2 SLC25A12 SLC25A15 SLC25A19 SLC27A4 SLC2A1 SLC35A2 SLC35A3 SLC4A4 SLC6A1 SLC6A3 SLC6A8 SLC7A7 SLC9A6 SLC9A9 SLCO1B3 SMAD4 SMARCA2 SMARCA4 SMARCB1 SMARCE1 SMC1A SMC3 SMPD1 SMS SNAI2 SNAP29 SNIP1 SOBP SOD1 SOX10 SOX2 SOX3 SPAST SRD5A3 ST3GAL3 STAMBP STIL STRA6 STXBP1 SYN1 SYNE1 SYNGAP1 SYNJ1 SYP TAF2 TAF6 TBC1D20 TBC1D24 TBCE TBL1XR1 TBX1 TCF4 TCTN1 TCTN2 TCTN3 TECR TECTA TFAP2A TGIF1 THRA TIMM8A TINF2 TMCO1 TMEM138 TMEM216 TMEM231 TMEM237 TMEM67 TMLHE TPO TRAPPC9 TREX1 TRMT10A TRPC6 TSC1 TSC2 TSEN2 TSEN34 TSEN54 TSPAN7 TTC21B TTI2 TTN TUBA1A TUBA8 TUBB2B TUBB3 TUBB4A TUBGCP4 TUBGCP6 TUSC3 TYR UBE2A UBE3A UBR1 UPF3B USH2A USP9X VDR VLDLR VPS13B VPS53 VRK1 WAC WDR45 WDR62 WDR81 WNT1 WNT5A WWOX YWHAE ZBTB18 ZDHHC9 ZEB2 ZFYVE26 ZIC2 ZIC3 ZNF335 ZNF41 ZNF423 ZNF711 ZNF81

Column: 10803_2021_5417_MOESM2_ESM.csv--EGLGenetics
Caption: Supplementary file2 (CSV 82 KB)
Genes (62): ADSL AFF2 ALDH5A1 AP1S2 ARX ATRX BCKDK BRAF CACNA1C CASK CDKL5 CHD7 CHD8 CNTNAP2 CREBBP CYP27A1 DHCR7 DMD EHMT1 FGD1 FMR1 FOLR1 FOXG1 FOXP1 FOXP2 HPRT1 KDM5C L1CAM MAGEL2 MBD5 MECP2 MED12 MEF2C MID1 NHS NIPBL NLGN3 NLGN4X NR1I3 NRXN1 NSD1 OPHN1 PAFAH1B1 PCDH19 PHF6 PNKP PQBP1 PTCHD1 PTEN PTPN11 RAB39B RAI1 RELN SCN1A SLC2A1 SLC9A6 SMARCB1 SMC1A TCF4 UBE2A VPS13B ZEB2

Column: 10803_2021_5417_MOESM2_ESM.csv--FulgentGenetics
Caption: Supplementary file2 (CSV 82 KB)
Genes (121): ADNP ALDH5A1 ANK3 ANKRD11 AP1S2 ARHGEF6 ARX ATP10A ATRX AUTS2 AVPR1A BCL11A BDNF BRAF BRSK2 CACNA1C CASK CDKL5 CHD7 CHD8 CIC CNTNAP2 CNTNAP5 CREBBP CSNK2A1 DHCR7 DLGAP2 DMD DOCK4 DPP10 DPP6 DPYD EHMT1 FAAH2 FGD1 FMR1 FOLR1 FOXG1 FOXP1 FOXP2 GABRB3 GRIN2B GRPR GSPT2 HOXA1 HPRT1 HUWE1 IL1RAPL1 IMMP2L KATNAL2 KCTD13 KDM5C KIRREL3 KMT5B L1CAM LAMC3 MBD5 MECP2 MED12 MEF2C MET MID1 NEGR1 NF1 NHS NIPBL NLGN3 NLGN4X NRXN1 NSD1 NSDHL NTNG1 OCRL OPHN1 PAFAH1B1 PCDH19 PCDH9 PDE10A PDE4D PHF6 PIP5K1B PNKP PON3 PQBP1 PTCHD1 PTEN PTPN11 RAB39B RAI1 RBFOX1 RELN RORA RPL10 RPS6KA3 SATB2 SCN1A SCN2A SHANK2 SHANK3 SLC16A2 SLC6A4 SLC9A6 SLC9A9 SMC1A SMG6 SNRPN SOX5 SPAST ST7 STK3 SYNGAP1 TBR1 TCF4 TSC1 TSC2 UBE3A VPS13B ZEB2 ZNF507 ZNF804A ZNHIT6

Column: 10803_2021_5417_MOESM2_ESM.csv--GENETAQ
Caption: Supplementary file2 (CSV 82 KB)
Genes (27): ARX CACNA1C CACNA1F CACNA1H CNTNAP2 EN2 FOXP2 GABRA5 GABRB3 GABRG3 HOXA1 LAMB1 MECP2 NLGN3 NLGN4X NRXN1 OXTR PCDH19 PDE8B PTCHD1 RELN RPL10 SHANK3 SLC25A12 SLC6A4 SLC9A9 UBE3A

Column: 10803_2021_5417_MOESM2_ESM.csv--GenomicsEngland
Caption: Supplementary file2 (CSV 82 KB)
Genes (730): ABAT ABCA10 ABCA13 ABCA7 ACE ACHE ACTN4 ADA ADCY3 ADCY5 ADK ADNP ADORA2A ADORA3 ADRB2 AFF2 AGAP1 AGAP2 AGBL4 AGMO AGO1 AGTR2 AHDC1 AKAP9 AMPD1 AMT ANK2 ANK3 ANKRD11 ANKS1B ANXA1 APBA2 APBB1 APH1A AR ARHGAP11B ARHGAP32 ARHGAP5 ARHGEF10 ARHGEF9 ARID1B ARNT2 ASAP2 ASH1L ASMT ASPM ASTN2 ASXL3 ATP10A ATP1A1 ATP1A3 ATP2B2 ATP6V0A2 ATRX AUTS2 AVPR1A AVPR1B AZGP1 BAZ2B BBS4 BCAS1 BCKDK BCL11A BICDL1 BIRC6 BRCA2 BRD4 BST1 BTAF1 C15orf62 C4B CA6 CACNA1B CACNA1D CACNA1E CACNA1F CACNA1G CACNA1H CACNA1I CACNA2D1 CACNA2D3 CACNB2 CADM1 CADM2 CADPS2 CAMK2A CAMK4 CAPN12 CAPRIN1 CARD11 CASK CC2D1A CCDC88C CCDC91 CCNG1 CCT4 CD276 CD38 CD99L2 CDC42BPB CDH10 CDH11 CDH13 CDH22 CDH8 CDH9 CECR2 CELF4 CELF6 CEP135 CEP290 CEP41 CGNL1 CHD1 CHD2 CHD3 CHD8 CHMP1A CHRM3 CHRNA7 CHRNB3 CIB2 CIBAR2 CIC CIMAP1D CLASP1 CLN8 CLTCL1 CMIP CNGB3 CNKSR2 CNOT3 CNR1 CNTN3 CNTN4 CNTN5 CNTN6 CNTNAP2 CNTNAP3 CNTNAP4 CNTNAP5 COL28A1 CPEB4 CPT2 CSMD1 CSNK1E CTCF CTNNA3 CTNNB1 CTNND2 CTTNBP2 CUL3 CUL7 CUX1 CUX2 CX3CR1 CYFIP1 CYLC2 CYP11B1 DAGLA DAPP1 DDC DDX3X DDX53 DEAF1 DENR DIP2A DIP2C DIPK2A DISC1 DIXDC1 DLG1 DLGAP1 DLGAP2 DLGAP3 DLX2 DLX6 DMXL2 DNAH10 DNAH17 DNAH3 DNER DNMT3A DOCK1 DOCK4 DOCK8 DPP10 DPP4 DPP6 DPYD DPYSL2 DPYSL3 DRD1 DRD2 DRD3 DSCAM DST DUSP15 DVL3 DYDC1 DYDC2 DYNC1H1 DYRK1A EFR3A EHMT1 EIF3G EIF4E ELAVL2 ELAVL3 ELOVL2 ELP4 EMSY EN2 EP300 EP400 EPC2 EPHB2 EPPK1 ERBIN ERG ERMN ESR2 ESRRB ETFB EXOC3 EXOC5 EXOC6 EXOC6B EXT1 FABP5 FAM47A FAN1 FAT1 FBN1 FBXO11 FBXO33 FBXO40 FCRL6 FEZF2 FGA FHIT FOXP1 FOXP2 FRK GABBR2 GABRA4 GABRB3 GABRG3 GALNT13 GALNT14 GALNT8 GAS2 GDA GGNBP2 GIGYF1 GIGYF2 GLIS1 GLO1 GLRA2 GNAS GNB1L GOLM2 GPC4 GPC6 GPD2 GPHN GPR37 GPR85 GPX1 GRIA1 GRID1 GRID2 GRID2IP GRIK2 GRIK3 GRIK4 GRIK5 GRIN1 GRIN2A GRIN2B GRIP1 GRM5 GRM7 GSTM1 GTF2I GUCY1A2 HDLBP HECTD4 HECW2 HIVEP3 HLA-A HLA-B HLA-DRB1 HLA-G HMGN1 HNRNPH2 HNRNPU HOMER1 HRAS HS3ST5 HSD11B1 HTR1B HTR3A HTR3C HYDIN ICA1 IL1R2 IL1RAPL1 IL1RAPL2 ILF2 IMMP2L INPP1 INTS6 IQGAP3 IQSEC2 IRF2BPL ITGB3 ITPR1 JARID2 JMJD1C KANK1 KAT2B KAT6A KATNAL1 KATNAL2 KCND2 KCND3 KCNJ10 KCNJ15 KCNK7 KCNMA1 KCNQ2 KCNQ3 KCTD13 KDM4B KDM4C KDM5B KDM5C KDM6A KDM6B KHDRBS2 KIAA1586 KIF13B KIF14 KIF5C KIRREL3 KLF16 KMT2A KMT2C KMT2E KMT5B KRR1 KRT26 LAMA1 LAMB1 LEO1 LEP LILRB2 LIN7B LMX1B LRBA LRFN2 LRFN5 LRP2 LRRC1 LRRC4 LZTR1 LZTS2 MACROD2 MAGEL2 MAOA MAOB MAPK3 MARK1 MBD1 MBD3 MBD4 MBD5 MBD6 MBOAT7 MCM4 MCM6 MCPH1 MDGA2 MECP2 MED13 MED13L MEF2C MEGF10 MEGF11 MET MFRP MIB1 MNT MRTFB MSANTD2 MSR1 MTF1 MTHFR MTOR MUC12 MUC4 MYH10 MYH4 MYO16 MYO1E MYO5A MYO5C MYO9B MYT1L NAA15 NAALADL2 NACC1 NAV2 NBEA NCKAP1 NCKAP5 NCOR1 NDUFA5 NEO1 NEXMIF NFIA NFIB NINL NIPA1 NIPA2 NLGN1 NLGN2 NLGN3 NLGN4X NLGN4Y NOTCH2NLA NPAS2 NR1D1 NR2F1 NR3C2 NR4A2 NRCAM NRP2 NRXN1 NRXN2 NRXN3 NSMCE3 NTNG1 NTRK1 NTRK3 NUAK1 NUDCD2 NUP133 NXPH1 ODAD4 OFD1 OPHN1 OR1C1 OR2M4 OR2T10 OR52M1 OTUD7A OTX1 OXT OXTR P2RX5 P4HA2 PAH PAK2 PARD3B PATJ PAX5 PCDH10 PCDH11X PCDH15 PCDH9 PCDHA1 PCDHA10 PCDHA11 PCDHA12 PCDHA13 PCDHA2 PCDHA3 PCDHA4 PCDHA5 PCDHA6 PCDHA7 PCDHA8 PCDHA9 PCDHAC1 PCDHAC2 PDCD1 PDE1C PER1 PER2 PEX7 PHB1 PHF2 PHF3 PHIP PHRF1 PIK3CG PITX1 PLAUR PLCB1 PLN PLXNA3 PLXNA4 PLXNB1 PNPLA7 POGZ POLA2 POMT1 PON1 POT1 PPFIA1 PPM1D PPP1R1B PPP2R1B PPP2R5D PREX1 PRICKLE1 PRICKLE2 PRKCB PRKDC PRKN PRODH PRPF39 PRUNE2 PSD3 PTBP2 PTCHD1 PTEN PTGS2 PTK7 PTPN11 PTPRB PTPRC PTPRT PXDN PYHIN1 QRICH1 RAB11FIP5 RAB2A RAB39B RAB43 RAD21L1 RAI1 RANBP17 RAPGEF4 RASSF5 RBFOX1 RBM27 REEP3 RELN RERE RFX3 RGS7 RHOXF1 RIMS1 RIMS3 RIT2 RNF135 RNF38 ROBO2 RPL10 RPS6KA2 RPS6KA3 SAE1 SAMD11 SASH1 SATB2 SBF1 SCFD2 SCN1A SCN2A SCN4A SCN8A SCN9A SCP2 SDC2 SEMA5A SERPINE1 SETBP1 SETD1B SETD2 SETD5 SETDB1 SETDB2 SEZ6L2 SGSM3 SHANK1 SHANK2 SHANK3 SHOX SIN3A SLC12A5 SLC1A1 SLC22A15 SLC22A9 SLC24A2 SLC25A12 SLC25A27 SLC25A39 SLC27A4 SLC29A4 SLC35B1 SLC38A10 SLC4A10 SLC6A1 SLC6A3 SLC6A4 SLC6A8 SLC7A3 SLC7A5 SLC7A7 SLC9A9 SLCO1B3 SLITRK5 SMAD4 SMARCA4 SMARCC2 SMC3 SMG6 SNAP25 SND1 SNTG2 SOD1 SPARCL1 SPAST SPP2 SRCAP SRGAP3 SRSF11 SSRP1 ST7 ST8SIA2 STK39 STX1A STXBP1 STXBP5 STYK1 SYAP1 SYN1 SYN2 SYNCRIP SYNE1 SYNGAP1 SYNJ1 SYT17 TAF1C TAF6 TANC2 TAOK2 TBC1D31 TBC1D5 TBL1X TBL1XR1 TBR1 TBX1 TCF20 TCF4 TCF7L2 TDO2 TECTA TERB2 TERF2 TET2 THBS1 THRA TLK2 TM4SF19 TMLHE TNRC6B TOP3B TPO TRAF7 TRAPPC9 TRIM33 TRIO TRIP12 TRPC6 TRPM1 TSC2 TSHZ3 TSPAN17 TSPAN7 TSPOAP1 TTN TUBGCP5 UBE2H UBE3A UBE3C UBN2 UBR5 UNC13A UNC79 UNC80 UPF3B USH2A USP15 USP45 USP7 USP9Y VASH1 VDR VIL1 VSIG4 WAC WDFY3 WNK3 WNT1 WWOX XPO1 YEATS2 YTHDC2 YWHAE ZBTB16 ZBTB20 ZC3H4 ZMYND11 ZNF18 ZNF292 ZNF385B ZNF462 ZNF517 ZNF548 ZNF559 ZNF626 ZNF713 ZNF774 ZNF804A ZNF827 ZWILCH

Column: 10803_2021_5417_MOESM2_ESM.csv--GreenwoodGeneticCentreDiagnosticLaboratories
Caption: Supplementary file2 (CSV 82 KB)
Genes (83): ADNP ALDH5A1 AMT AP1S2 ARID1B ARX ATRX BCKDK BRAF CACNA1C CASK CDKL5 CHD7 CHD8 CNTNAP2 CREBBP CTNNB1 DHCR7 DYRK1A EHMT1 FGD1 FMR1 FOLR1 FOXG1 FOXP1 FOXP2 GABRB3 GRIN2B HDAC8 HOXA1 HPRT1 KDM5C KIRREL3 L1CAM LAMC3 MBD5 MECP2 MED12 MEF2C MID1 NHS NIPBL NLGN3 NLGN4X NRXN1 NSD1 NTNG1 OPHN1 PAFAH1B1 PCDH19 PHF6 PNKP PQBP1 PTCHD1 PTEN PTPN11 RAB39B RAD21 RAI1 RELN SCN1A SCN2A SETBP1 SETD2 SHANK3 SLC2A1 SLC9A6 SMC1A SMC3 STXBP1 SYNE1 TBL1XR1 TBR1 TCF4 TMEM231 TMLHE TSC1 TSC2 TUBA1A UBE3A UBE3C VPS13B ZEB2

Column: 10803_2021_5417_MOESM2_ESM.csv--GxSciences
Caption: Supplementary file2 (CSV 82 KB)
Genes (33): ADRA2A AOC1 ATG12 ATG16L1 ATG5 BDNF C3 CD14 COMT CTH CTLA4 DBH DRD2 FOLR2 FUT2 GAD1 GSTM3 GSTP1 HLA-DQA1 HLA-DQA2 HNMT HTR2A IL13 IL5 IL6 MAOA MAOB MTHFR SLC6A4 STAT4 TCN2 TNF TPH2

Column: 10803_2021_5417_MOESM2_ESM.csv--MNGLaboratories
Caption: Supplementary file2 (CSV 82 KB)
Genes (1339): AAAS AARS1 AARS2 AASS ABAT ABCA7 ABCC8 ABCC9 ABCD1 ABCD4 ABHD5 ACADM ACADS ACADSB ACAT1 ACD ACE ACO2 ACOX1 ACP5 ACSL4 ACTB ACTG1 ACVR1 ACY1 ADA2 ADAMTS10 ADAMTSL2 ADAR ADAT3 ADD3 ADGRG1 ADK ADNP ADRA2B ADSL AFF2 AFF4 AFG2A AGA AHCY AHDC1 AHI1 AIFM1 AIMP1 AIP AKT1 AKT2 AKT3 ALDH18A1 ALDH3A2 ALDH4A1 ALDH5A1 ALDH6A1 ALDH7A1 ALDOA ALDOB ALG1 ALG11 ALG2 ALG3 ALG6 ALG9 ALMS1 ALX3 ALX4 AMER1 AMPD2 AMT ANK3 ANKLE2 ANKRD11 ANO10 ANTXR1 AP1S1 AP1S2 AP2S1 AP3B1 AP3B2 AP3D1 AP4B1 AP4E1 AP4M1 AP4S1 APC2 APOL2 APOL4 APTX AQP2 ARCN1 ARFGEF2 ARG1 ARHGAP31 ARHGDIA ARHGEF6 ARHGEF9 ARID1A ARID1B ARL13B ARL6 ARMC5 ARSA ARSB ARSL ARV1 ARX ASAH1 ASL ASNS ASPA ASPH ASPM ASPNAT ASS1 ASXL1 ASXL2 ATIC ATL1 ATP1A2 ATP1A3 ATP2A2 ATP5F1A ATP6AP1 ATP6AP2 ATP6V0A2 ATP6V1A ATP6V1B2 ATP7A ATP8A2 ATPAF2 ATR ATRX AUH AUTS2 AVPR2 B3GALNT2 B3GALT6 B3GAT3 B3GLCT B4GALT1 B4GALT7 B9D1 BBIP1 BBS1 BBS10 BBS12 BBS2 BBS4 BBS5 BBS7 BBS9 BCAP31 BCKDHA BCKDHB BCL11A BCL11B BCOR BCS1L BMP4 BMPER BOLA3 BRAF BRAT1 BRCA2 BRF1 BRPF1 BRWD3 BSCL2 BSND BTD BTK BUB1B C19orf12 C2CD3 CA2 CA5A CA8 CACNA1A CACNA1C CACNA1D CACNG2 CAD CAMK2A CAMK2B CAMTA1 CANT1 CARS2 CASK CBL CBS CC2D1A CC2D2A CCBE1 CCDC174 CCDC22 CCDC28B CCDC88A CCDC88C CCND2 CD96 CDC45 CDC6 CDH15 CDK13 CDK5 CDK5RAP2 CDK6 CDKL5 CDKN1C CDON CDT1 CENPE CENPF CEP104 CEP120 CEP135 CEP152 CEP164 CEP19 CEP290 CEP41 CEP55 CEP57 CEP63 CEP83 CERS1 CERT1 CFAP418 CFH CFHR1 CFHR3 CHAMP1 CHD1 CHD2 CHD4 CHD7 CHD8 CHI3L1 CHKB CHMP1A CHRNA4 CHST14 CIC CILK1 CIT CKAP2L CLCN4 CLCNKA CLCNKB CLIC2 CLN3 CLN5 CLN8 CLP1 CLPB CLPP CNKSR2 CNNM2 CNTN2 COA8 COASY COG2 COG4 COG6 COL11A2 COL13A1 COL18A1 COL2A1 COL4A1 COL4A2 COLEC11 COQ2 COQ4 COQ7 COQ8A COQ9 CORO1A COX10 COX14 COX15 COX20 COX4I2 COX6B1 COX7B COX8A CPAP CPLANE1 CPS1 CPT2 CRADD CRBN CREBBP CRIPT CRLF1 CRPPA CSNK1D CSNK2A1 CSPP1 CSTB CTC1 CTCF CTDP1 CTH CTNNB1 CTSA CTSD CUL4B CWF19L1 CYB5R3 CYP27A1 CYP27B1 D2HGDH DAG1 DAO DAOA DARS1 DBT DCAF17 DCC DCHS1 DCPS DCX DDC DDHD2 DDOST DDR2 DDX11 DDX3X DDX59 DEAF1 DEPDC5 DGUOK DHCR24 DHCR7 DHFR DHTKD1 DIAPH1 DIP2B DIS3L2 DKC1 DLAT DLD DLG3 DMXL2 DNA2 DNAAF4 DNAJC12 DNAJC19 DNAJC6 DNM1 DNM1L DNMT3A DNMT3B DOCK6 DOLK DONSON DPAGT1 DPH1 DPM1 DPM2 DPYS DUOXA2 DYM DYNC1H1 DYRK1A EARS2 EBF3 EBP ECE1 ECHS1 ECM1 EDC3 EED EEF1A2 EFEMP2 EFNB1 EFTUD2 EHMT1 EIF2AK3 EIF2B1 EIF2B2 EIF2B3 EIF2B4 EIF2B5 EIF4A3 ELAC2 ELOVL4 ELP2 EMC1 EML1 ENTPD1 EP300 EPB41L1 EPG5 EPM2A ERCC1 ERCC2 ERCC4 ERCC5 ERCC6 ERCC6L2 ERCC8 ERF ERLIN2 ERMARD ESCO2 ETFA ETFB ETFDH ETHE1 EVC EVC2 EXOSC3 EXOSC8 EXT2 EYA1 EZH2 F2 F5 FAM20C FANCA FANCC FANCD2 FANCE FANCI FANCL FAR1 FARS2 FASTKD2 FAT4 FBLN5 FBN1 FBXL4 FBXO31 FGD1 FGF14 FGFR1 FGFR2 FGFR3 FH FIBP FIG4 FKRP FKTN FLNA FLNB FLVCR2 FMN2 FMO3 FMR1 FOLR1 FOXG1 FOXP1 FOXP2 FOXRED1 FRAS1 FREM2 FRMD4A FRMPD4 FTCD FTO FTSJ1 FUCA1 GABRA1 GABRB1 GABRB3 GAD1 GALC GALE GAMT GATA6 GATAD2B GATM GBA1 GBA2 GCDH GCH1 GCK GCSH GDI1 GFAP GFM1 GJA1 GJC2 GK GLB1 GLDC GLI2 GLI3 GLIS3 GLRX5 GLUD1 GLUD2 GLYCTK GMNN GMPPA GMPPB GNAO1 GNAQ GNAS GNB1 GNB5 GNE GNPAT GNPTAB GNPTG GNS GORAB GPC3 GPI GPR88 GPSM2 GPT2 GRIA3 GRID2 GRIK2 GRIN1 GRIN2A GRIN2B GRIP1 GRM1 GSS GTF2E2 GTPBP3 GUCY2D GUF1 GUSB H1-4 HAAO HACE1 HADH HADHA HADHB HAL HAX1 HCCS HCFC1 HCN1 HDAC6 HDAC8 HECW2 HELLS HEPACAM HERC1 HERC2 HESX1 HEXB HGSNAT HIBCH HIKESHI HIVEP2 HLCS HMGB3 HNMT HNRNPH2 HNRNPK HNRNPU HOXA1 HPD HPRT1 HPS6 HRAS HSD17B10 HSD17B4 HSPD1 HSPG2 HUWE1 HYCC1 IARS1 IBA57 IDS IDUA IER3IP1 IFIH1 IFNG IFT140 IFT172 IFT27 IFT52 IFT54 IFT74 IGBP1 IGF1 IGF1R IGF2 IKBKG IL1RAPL1 IMPA1 INPP5E INS INSR IQSEC2 IRX5 ISCA2 ITCH ITGA3 ITGA7 ITM2B ITPA ITPR1 IVD JAG1 JAM3 JPH3 KANSL1 KARS1 KAT6A KAT6B KATNAL2 KATNB1 KATNIP KCNA2 KCNB1 KCNC3 KCNH1 KCNJ1 KCNJ10 KCNJ11 KCNJ2 KCNJ6 KCNQ2 KCNT1 KCTD17 KCTD7 KDM1A KDM5C KDM6A KIAA0586 KIF11 KIF14 KIF1A KIF2A KIF4A KIF5C KIF7 KIFBP KIRREL3 KLHL15 KMT2A KMT2C KMT2D KNL1 KPTN KRAS KRT18 KYNU L1CAM L2HGDH LAGE3 LAMA1 LAMA2 LAMB1 LAMB2 LAMC3 LAMP2 LARGE1 LARP7 LARS1 LAS1L LBR LEP LHX3 LIAS LIG4 LINS1 LIPT1 LIPT2 LMAN2L LMBRD1 LMNA LMNB2 LONP1 LRP2 LRP5 LRPPRC LYRM7 LYST LZTFL1 LZTR1 MAB21L2 MAF MAG MAGEL2 MAN1B1 MAN2B1 MANBA MAOA MAP2K1 MAP2K2 MAPRE2 MARS2 MASP1 MAT1A MBD5 MBOAT7 MBTPS2 MCCC1 MCCC2 MCM4 MCOLN1 MCPH1 MECP2 MED12 MED13L MED17 MED23 MED25 MEF2C MEGF8 MEIS2 METTL23 MFF MFSD2A MFSD8 MGAT2 MGP MICU1 MID1 MID2 MKKS MKS1 MLC1 MLYCD MMAA MMAB MMACHC MMADHC MNX1 MOCS1 MOCS2 MOGS MORC2 MPC1 MPDZ MPLKIP MPV17 MRPL3 MRPS22 MRPS34 MSMO1 MTFMT MTHFR MTM1 MTOR MTR MTRFR MUSK MVK MYCN MYH3 MYH8 MYO5A MYT1L NAA10 NACC1 NADK2 NAGA NAGLU NAGS NALCN NANS NARS2 NAXE NBN NDE1 NDN NDP NDST1 NDUFA1 NDUFA10 NDUFA11 NDUFA12 NDUFA2 NDUFA9 NDUFAF1 NDUFAF2 NDUFAF3 NDUFAF4 NDUFAF5 NDUFAF6 NDUFB3 NDUFB9 NDUFS1 NDUFS2 NDUFS3 NDUFS4 NDUFS6 NDUFS7 NDUFS8 NDUFV1 NDUFV2 NECAP1 NEDD4L NEU1 NEXMIF NF1 NFIA NFIX NFKB2 NFU1 NGF NGLY1 NHLRC1 NHP2 NHS NIN NIPBL NKAIN2 NKX2-1 NKX2-5 NLGN3 NLGN4X NONO NOP10 NPAS2 NPAS3 NPAS4 NPC1 NPC2 NPHP1 NPR2 NR2F1 NR3C1 NRAS NRXN1 NSD1 NSDHL NSMCE2 NSMCE3 NSUN2 NT5C2 NTRK1 NTRK2 NUBPL NUP62 NUS1 OCLN OCRL OFD1 OGT OPA1 OPHN1 ORC1 ORC4 ORC6 OSGEP OTC OTX2 P3H1 PACS1 PAFAH1B1 PAH PAK3 PALB2 PANK2 PARN PAX1 PAX2 PBX1 PC PCCA PCCB PCDH19 PCLO PCNA PCNT PDCD1 PDE4D PDE6D PDGFRB PDHA1 PDHX PDP1 PDSS1 PEPD PER2 PER3 PET100 PEX1 PEX12 PEX2 PEX5 PEX7 PGAP1 PGAP2 PGAP3 PGK1 PGM3 PHC1 PHF6 PHF8 PHGDH PI4KA PIEZO1 PIEZO2 PIGA PIGG PIGL PIGN PIGO PIGP PIGT PIGV PIGW PIGY PIK3CA PIK3R1 PIK3R2 PLA2G6 PLCB1 PLEKHG2 PLG PLK4 PLOD3 PLP1 PMM2 PMPCA PNKP PNP PNPLA6 PNPO POC1A POGZ POLA1 POLG POLR1C POLR1D POLR3A POLR3B POMGNT1 POMGNT2 POMK POMT1 POMT2 POP1 PORCN POU1F1 PPP1R15B PPP2R1A PPP2R5D PPP3CA PPT1 PQBP1 PRDM8 PRF1 PRKAR1A PRKCH PRKD1 PRKDC PRMT7 PRNP PROC PRODH PRPS1 PRRX1 PRSS12 PSAP PSAT1 PSMB8 PSPH PTCH1 PTCH2 PTCHD1 PTDSS1 PTEN PTF1A PTPN11 PTRH2 PTS PUF60 PURA PUS1 PUS3 PYCR1 PYCR2 PYROXD1 QDPR RAB18 RAB23 RAB27A RAB39B RAB3GAP1 RAB3GAP2 RAC1 RAD21 RAD51 RAF1 RAI1 RAPSN RARB RARS1 RARS2 RBBP8 RBM10 RBM28 RBM8A RBMX RBPJ RDH11 RECQL4 RELN RERE RET RFT1 RIN2 RIT1 RLIM RNASEH1 RNASEH2A RNASEH2B RNASEH2C RNASET2 RNF113A RNF125 RNF135 RNF168 ROBO3 ROGDI ROR2 RPE65 RPGRIP1L RPIA RPL10 RPL11 RPS17 RPS19 RPS23 RPS6KA3 RRM2B RSPRY1 RTEL1 RTN4IP1 RTN4R RTTN RUBCN RXYLT1 SACS SALL1 SAMD9 SAMHD1 SASS6 SATB2 SBDS SBF1 SC5D SCAF4 SCAF8 SCN11A SCN1A SCN2A SCN8A SCN9A SCO1 SCO2 SCYL1 SDCCAG8 SDHA SDHAF1 SDHD SEC61A1 SEMA3E SEPSECS SERAC1 SERPINH1 SETBP1 SETD2 SETD5 SF3B4 SFXN4 SGPL1 SGSH SHANK2 SHANK3 SHH SHOC2 SHROOM4 SIK1 SIL1 SIN3A SIX3 SKI SKIC3 SLC12A1 SLC12A5 SLC12A6 SLC13A5 SLC16A1 SLC16A2 SLC17A5 SLC18A3 SLC19A2 SLC19A3 SLC1A1 SLC1A2 SLC1A4 SLC20A2 SLC25A1 SLC25A12 SLC25A15 SLC25A19 SLC25A22 SLC25A26 SLC2A1 SLC2A10 SLC30A9 SLC33A1 SLC35A2 SLC35A3 SLC35C1 SLC39A14 SLC39A4 SLC39A8 SLC46A1 SLC4A1 SLC4A4 SLC52A2 SLC5A5 SLC6A1 SLC6A17 SLC6A19 SLC6A3 SLC6A8 SLC6A9 SLC7A7 SLC9A6 SLC9A9 SLITRK1 SLX4 SMAD4 SMARCA2 SMARCA4 SMARCB1 SMARCE1 SMC1A SMC3 SMG9 SMO SMOC1 SMPD1 SMS SNAP29 SNIP1 SNRPB SNRPN SNX14 SOBP SON SOS1 SOS2 SOST SOX10 SOX11 SOX18 SOX2 SOX3 SOX5 SPARC SPART SPAST SPECC1L SPG11 SPINK5 SPR SPRED1 SPTAN1 SPTBN2 SPTBN4 SRCAP SRD5A3 SRPX2 SSR4 ST3GAL3 ST3GAL5 STAC3 STAG1 STAMBP STAT2 STIL STIM1 STRA6 STRADA STT3A STT3B STUB1 STX11 STX1B STXBP1 SUCLA2 SUCLG1 SUFU SUMF1 SUOX SURF1 SYN1 SYNGAP1 SYP SYT14 SZT2 TAC3 TACO1 TAF1 TAF2 TAF6 TANGO2 TARS2 TAT TBC1D20 TBC1D24 TBC1D7 TBCD TBCE TBCK TBK1 TBL1XR1 TBX1 TCF12 TCF4 TCN2 TCTN1 TCTN2 TCTN3 TDP2 TECR TELO2 TERT TFAP2A TFAP2B TG TGDS TGFBR1 TGFBR2 TH THOC2 THOC6 THRA THRB TIMM8A TIMMDC1 TINF2 TKT TM4SF20 TMCO1 TMEM107 TMEM126B TMEM138 TMEM165 TMEM216 TMEM231 TMEM237 TMEM240 TMEM67 TMEM70 TMLHE TMTC3 TNIK TP53RK TP63 TPK1 TPP1 TRAIP TRAPPC11 TRAPPC9 TREX1 TRH TRIM32 TRIO TRIP4 TRMT10A TRMT5 TRNT1 TSC1 TSC2 TSEN15 TSEN2 TSEN34 TSEN54 TSFM TSHR TSPAN7 TTC19 TTC8 TTI2 TUBA1A TUBA8 TUBB TUBB2A TUBB2B TUBB3 TUBB4A TUBG1 TUBGCP4 TUBGCP6 TUSC3 TWIST1 TWIST2 TWNK TXN2 UBB UBE2A UBE3A UBE3B UBR1 UBTF UCHL1 UMPS UNC80 UPB1 UPF3B UQCC2 UQCC3 UQCRQ UROC1 USP18 USP27X USP9X VAC14 VARS1 VARS2 VAX1 VDR VIPAS39 VLDLR VMA12 VMA22 VPS11 VPS13A VPS13B VPS13C VPS33A VPS33B VPS37A VPS45 VPS53 VRK1 VWA3B WAC WASHC4 WASHC5 WDFY3

Column: 10803_2021_5417_MOESM2_ESM.csv--MunroeMeyerInstitute
Caption: Supplementary file2 (CSV 82 KB)
Genes (98): AP1S2 ARID1A ARID1B ARL6 ARX ASPM BBIP1 BBS1 BBS10 BBS12 BBS2 BBS5 BBS7 BBS9 BDNF BRAF CACNA1C CASK CBL CDH8 CDKL5 CEP290 CHD7 CNTNAP2 CREBBP DCX DHCR7 DMD EHMT1 ERCC6 ERCC8 EZH2 FGD1 FMR1 FOLR1 FOXG1 FOXP1 FOXP2 GLI3 GPC3 HDAC8 HOXA1 HPRT1 HRAS KDM5C KRAS L1CAM LZTFL1 MAP2K1 MAP2K2 MBD5 MECP2 MED12 MEF2C MET MID1 MKKS MKS1 NFIX NHS NIPBL NLGN3 NLGN4X NRAS NRXN1 NSD1 OPHN1 PAFAH1B1 PCDH19 PHF6 PNKP PQBP1 PTCH1 PTCHD1 PTPN11 RAB39B RAD21 RAF1 RAI1 RELN SCN1A SDCCAG8 SHANK2 SHANK3 SLC6A8 SMARCB1 SMC3 SOS1 TCF4 TRAPPC9 TRIM32 TSC2 TTC8 TUBA1A UBE3A VPS13B WDPCP ZEB2

Column: 10803_2021_5417_MOESM2_ESM.csv--ReferenceLaboratoryGenetics
Caption: Supplementary file2 (CSV 82 KB)
Genes (77): ANKRD11 AP1S2 ARX ATRX AUTS2 BDNF BRAF CACNA1C CASK CDKL5 CHD7 CHD8 CNTNAP2 CREBBP DHCR7 DMD DPP6 EHMT1 FGD1 FMR1 FOLR1 FOXG1 FOXP1 FOXP2 GABRB3 GRIN2B HOXA1 HPRT1 KDM5C KIRREL3 KLHL3 L1CAM LAMC3 MBD5 MECP2 MED12 MEF2C MET MID1 NHS NIPBL NLGN3 NLGN4X NRXN1 NSD1 OPHN1 PAFAH1B1 PCDH19 PDE10A PHF6 PNKP PQBP1 PTCHD1 PTEN PTPN11 RAB39B RAI1 RELN RPL10 SATB2 SCN1A SCN2A SHANK2 SHANK3 SLC6A4 SLC9A6 SLC9A9 SMC1A SNRPN SOX5 SPAST TCF4 TSC1 TSC2 UBE3A VPS13B ZEB2
